Paper: PMC5851269
Source: Rummagene, which extracts columns of genes from supplementary tables. Genes are given as human symbols even where the study used another organism, and not in the table's order.

Column: dentistry-04-00008.nxml--Chemotactic_Molecule
Caption: recruitment, they can also be involved in other processes such as differentiation or inflammation (**Table 1**)  Overview of migration signals for dental pulp stem cells (DPSC) with their corresponding receptors, and their specific roles in dentin pulp regeneration and inflammationHGFFGF-2TGFβ-1MCP-1CXCL14G-CSFS1PSDF-1C5aHMGB-1
Genes (6): C5, CCL2, CXCL14, FGF2, HGF, MBTPS1
